Gene lists read by software from the paper's tables and supplementary files (Rummagene). Names were converted to human gene symbols, whatever the organism studied; row order is not kept.

Genes (40): AFG2A, BAALC, C5, CDC42EP3, CENPS, COPS3, COPS4, FUT8, GDI2, GLRX, GTSF1, GYG1, HAL, HSPA4, LGALS8, LSM5, MCTS1, MED7, MORN2, NDC80, NLRP2, OSER1, PDCL3, PEX2, PSEN1, PSMA3, RBMS2, RBMS3, SERPINB5, SIRAL1, SPATA6L, SSBP1, ST8SIA1, TPRG1, TTC1, WDR41, ZAR1, ZNF222, ZNF571, ZNF595
Column: 10815_2024_3143_MOESM2_ESM.xlsx-GV_fail-to-mature_Signature_Sco-names

Genes (47): ACCSL, ADD2, ALAS1, AP1M2, BCAP31, BFAR, BUD23, CSRP2, DAZAP2, DPF2, DPY30, ENY2, FAM13A, FSAF1, FTL, GLOD4, H1-1, HMGB2, KPNA7, LAPTM4A, MRPS18B, NAGK, NUP85, PGD, PRPF4, PRRC1, RBM22, RPL10, RPL3, RPLP0, RPN2, RPS3, SERF2, SERINC3, SLC7A7, TMBIM6, TMEM14A, TMSB10, TNPO3, TRMT112, TUBA1C, UBB, UNC93A, ZC3H8, ZHX3, ZP3, ZWINT
Column: 10815_2024_3143_MOESM2_ESM.xlsx-IVF-MII_Signature_Score-names

Genes (781): ABCG2, ABI2, ABITRAM, ACADSB, ACER3, ACTL8, ACTR2, ACVR1B, ACVR1C, ADAM10, ADAM17, ADAMTS9, ADD3, ADGRA3, ADRA2B, AFF4, AKAP11, AKIP1, AKT2, AKTIP, ALDH9A1, AMOT, ANK3, ANKIB1, ANKRD10, ANKRD11, ANKRD17, AP1S1, ARAP2, ARCN1, ARHGAP12, ARHGAP18, ARHGAP19, ARHGAP29, ARHGAP42, ARHGAP5, ARHGEF12, ARID2, ARL13B, ARL17A, ARL6IP6, ARMC1, ASB8, ASH1L, ASPM, ATAD5, ATOSA, ATP10D, ATP11B, ATP13A3, ATP6V0A1, ATP8A1, ATP8B4, ATRX, AUH, AZIN1, B3GNT2, BACH1, BAZ1A, BAZ1B, BBS4, BBS7, BBS9, BCL2L10, BCL2L13, BICC1, BIRC2, BIRC6, BLOC1S6, BMP4, BMPR2, BOD1L1, BPGM, BPTF, BRCA1, BRCA2, BRD2, BRDT, BRWD1, BTBD10, BZW2, C12orf43, C15orf61, C1GALT1, C1orf226, C2CD5, C5orf15, C5orf22, C9orf78, CALM1, CAMSAP2, CARMIL1, CASP8AP2, CCAR1, CCDC15, CCDC18, CCDC25, CCDC73, CCNA2, CCNG1, CCNG2, CCNL2, CCP110, CCSAP, CCSER2, CD164, CDC50A, CDC5L, CDCA2, CDCA8, CDK11B, CDK12, CDKAL1, CDS2, CELF1, CENPE, CEP290, CEP295, CEP350, CEP44, CEP78, CERS2, CHAF1A, CHAF1B, CHCHD5, CHD1, CHD2, CHEK1, CHIC1, CHMP2B, CHMP3, CIRSR, CKAP2L, CKAP5, CLCN3, CLDN12, CLOCK, CLPTM1L, CLSPN, CMC2, CMTM4, CMTM8, CNIH1, CNN3, CNNM1, CNOT4, CNOT6, CNOT7, CNOT8, CNRIP1, CNTN5, COBL, COG3, COLGALT1, CPEB2, CPEB4, CPHXL, CPNE2, CREBBP, CSNK1A1, CSNK1G3, CSPP1, CTCFL, CTNNA3, CTSV, CUL5, DAAM1, DARS1, DAZAP2, DAZL, DCAF17, DCAF4L1, DCAF7, DCDC2, DCLRE1A, DCP1A, DCTN4, DDX10, DDX3X, DDX59, DEPDC7, DHX36, DIAPH3, DMKN, DNAH11, DNAI3, DNAJB14, DNAJC13, DNALI1, DNMT3B, DPPA3, DVL2, DZIP1, DZIP3, E2F1, EBLN1, ECT2, EEF2, EEIG2, EFCAB14, EIF1, EIF3A, EIF3G, EIF4A2, ELAVL2, ELMOD1, ENOPH1, ENPP2, EP300, EPB41L5, EPSTI1, ERBIN, ERCC6L2, ERP44, ESF1, EXOSC3, FADS1, FAM13B, FAM161A, FAM220A, FAM222B, FAM228A, FANCD2, FANCM, FBXL3, FBXL7, FBXW2, FBXW7, FEZ2, FGF14, FHIP1A, FIGN, FIP1L1, FKBP1A, FLYWCH2, FNBP1, FNDC3B, FNIP2, FRMD4B, FUBP1, FYRD1, GAB1, GABARAPL2, GABRE, GALNT7, GAPVD1, GCA, GCC2, GCH1, GDAP1, GIGYF2, GINS1, GLYATL1, GMCL1, GMFB, GNB4, GOLGA4, GOLPH3, GON4L, GPATCH8, GPD2, GPR37, GREB1L, GRHL3, GTF2E1, GUCD1, HDAC1, HEATR5A, HELLS, HELZ, HES1, HMBOX1, HMGB3, HMGN1, HMMR, HPRT1, HPS5, HSD17B6, HSP90AB1, HSP90B1, HTATSF1, IARS1, IARS2, IBTK, IDH1, IFT122, IFT54, IFT57, IGSF11, ILDR2, ING3, INPP5B, INPP5F, INTS13, INTS8, IQGAP1, IQGAP2, IRAG2, IREB2, ITGB3BP, ITPK1, ITPRID2, JARID2, JMY, KANK2, KATNA1, KBTBD7, KDM1A, KDM1B, KDM3A, KDM5A, KHDRBS1, KIF20B, KIF4A, KIF5B, KIF6, KIT, KLHDC10, KLHL15, KLHL20, KLHL24, KMT2B, KMT2C, KRR1, KSR1, KTN1, LAMB1, LAMC1, LARP7, LATS1, LBR, LCA5, LEMD3, LGMN, LIG4, LIMA1, LIN7C, LINGO2, LMLN, LMOD3, LRP6, LRRC1, LRRC28, LRRC49, LRRFIP1, LSG1, LSM11, LSM14A, LTAP1, LUC7L3, LYPLA1, MAGOH, MAN2A1, MANSC1, MAP1LC3B, MAP1LC3B2, MAP3K21, MARCHF7, MARVELD2, MBTD1, MBTPS2, MCAM, MCM10, MCM3AP, MDM4, MEAF6, MED13, MED20, METAP1D, MEX3A, MFN1, MGA, MGST3, MIB1, MIER1, MIMS2, MINAR1, MINDY2, MIS18BP1, MLXIP, MOB3B, MORF4L1, MPDZ, MPHOSPH10, MRAS, MSH3, MSL3, MSX1, MT-ATP6, MT-ATP8, MT-CO1, MT-ND6, MTAP, MTPAP, MTSS1, MTUS1, MTX3, MUC16, MYADM, MYEF2, MYO18A, MYO6, MYO9A, MYPOP, MYRIP, N4BP1, NAA15, NAA25, NADK, NAGPA, NAP1L1, NAPG, NAT14, NCAPG, NCAPG2, NCOA3, NEK1, NF1, NFATC3, NFKBIA, NFRKB, NIPBL, NKIRAS2, NKTR, NOC3L, NOL8, NPC1, NR4A2, NSD2, NSD3, NSMCE2, NSMCE4A, NUBPL, NUP133, NUP37, NUP98, NUS1, NVL, NXT2, OBI1, OLFM4, OOSP4A, OSBPL1A, OSBPL8, OTUD3, OXSR1, PABIR2, PABPC1, PAK1IP1, PALLD, PARD3, PARL, PBRM1, PCDH11X, PCM1, PCNA, PCNP, PDCD7, PDE7A, PDIA6, PER2, PEX14, PHB2, PHF6, PHIP, PI4K2B, PIKFYVE, PLAG1, PLCB1, PLEKHA5, PLPPR2, PNN, PNPLA8, POLA1, POLR1D, POLR1F, POLR2K, PPARGC1A, PPIG, PPIP5K2, PPP1CB, PPP1R12A, PPP1R14C, PPP1R21, PPP4R3A, PPP4R4, PPP6C, PPT1, PRDM10, PRELID2, PRICKLE2, PRKAR2A, PRKCI, PRMT1, PROSER1, PRPF40A, PRR14L, PRRC2C, PRTG, PSD3, PSIP1, PSMD1, PSMD5, PTGES3, PTGFRN, PTP4A2, PTPN13, PTPN2, PTTG1, PTTG2, PUS7, PXYLP1, QKI, QSOX2, RAB6C, RAD21, RALGPS1, RANBP2, RASA3, RASEF, RASSF8, RB1CC1, RBBP7, RBM17, RBM26, RBMX2, RCHY1, RESF1, REST, REV1, REV3L, RIF1, RIOK1, RMI1, RMND5A, RNF125, RNF13, RNF138, RNF14, RNPS1, RO60, ROCK1, RPAP3, RPGR, RPL13A, RPL26L1, RPL8, RPN2, RPRD2, RPS13, RPS27L, RPS3, RPS3A, RPS6KA5, RPS6KL1, RYK, RYR1, SAA2, SACK1E, SACS, SAMHD1, SAP30L, SART3, SASS6, SAV1, SCAF11, SCAPER, SCARB2, SCYL2, SCYL3, SDCBP, SEC62, SECISBP2, SEPTIN2, SERINC1, SET, SETX, SF3B1, SFT2D2, SGCZ, SGO2, SH3KBP1, SHPRH, SIGMAR1, SIN3A, SKAP2, SKP2, SLAIN2, SLC13A4, SLC19A2, SLC24A5, SLC25A20, SLC25A40, SLC30A6, SLC30A7, SLC35G1, SLC39A10, SLC39A14, SLC41A1, SLC4A7, SLC5A11, SLC7A8, SMARCA5, SMARCAD1, SMC2, SMC3, SMC4, SMC5, SMC6, SNRPB2, SNX24, SNX25, SOHLH2, SON, SOX30, SPOPL, SPSB4, SRFBP1, SRGAP1, SRPK1, SRRM1, SSX2IP, STARD7, STAU2, STK31, STK32B, STK38, STOML2, STRAP, STX17, SUDS3, SUGT1, SYCP2, SYT16, SYTL2, TADA1, TADA2A, TAF1, TAF2, TAF3, TAF4, TAF4B, TAOK3, TAPT1, TASOR, TASOR2, TAX1BP1, TBC1D23, TBCA, TBL1XR1, TBPL1, TCAIM, TDP1, TDP2, TDRD6, TDRD7, TENT4A, TENT5C, TEPSIN, TESMIN, TET2, TFDP1, THOC2, THUMPD1, THUMPD3, TIAL1, TIFA, TLE4, TLN2, TMC5, TMCC1, TMEM131, TMEM135, TMEM150A, TMEM245, TMEM248, TMEM43, TMEM51, TMEM74, TMEM87A, TMSB4X, TMX3, TNPO1, TNPO3, TOP2A, TOP2B, TOPORS, TPM3, TPR, TPT1, TRAK2, TRIM33, TRIM77, TRIOBP, TRIP11, TRMT13, TSG101, TSPAN5, TSPYL4, TSTD2, TTC14, TTC3, TULP3, TUT4, TUT7, TYW3, U2SURP, UBE2Q2, UBE2T, UBE3A, UBN1, UBR1, UBR7, UFL1, UGGT2, UHMK1, UHRF2, UNG, USB1, USP16, USP34, USP4, USP44, USP53, UTP14A, VPS13A, VPS13C, WAPL, WASHC4, WASL, WDFY1, WDR44, WEE2, XRN1, XRN2, YAP1, YES1, YPEL1, YWHAB, ZBTB39, ZBTB43, ZC3H13, ZCCHC2, ZCCHC7, ZDHHC9, ZEB1, ZFAND5, ZFYVE16, ZHX1, ZIM2, ZMYM2, ZMYM3, ZMYND8, ZNF148, ZNF160, ZNF182, ZNF25, ZNF280B, ZNF280C, ZNF292, ZNF343, ZNF395, ZNF397, ZNF431, ZNF449, ZNF492, ZNF525, ZNF570, ZNF573, ZNF585A, ZNF611, ZNF618, ZNF626, ZNF638, ZNF652, ZNF654, ZNF664, ZNF677, ZNF787, ZNF813, ZNHIT6
Column: 10815_2024_3143_MOESM4_ESM.xlsx-OSC-IVM_vs_Media-IVM_MIIenrichm-elements

Genes (1299): A2ML1, AACS, ABCB4, ABHD12B, ABHD2, ABHD5, ABTB3, ACAA2, ACO2, ACOT13, ACSBG1, ACSL3, ACTG1, ACTG2, ACTR1A, ACTR8, ACYP2, ADA, ADAM19, ADAR, ADGRG2, ADIPOR2, ADPRM, AEBP2, AFF2, AFG2A, AGGF1, AGMO, AGR2, AHCYL2, AIFM1, AK2, AKAP19, AKR1A1, AKR1B1, ALG11, ALG13, ALG6, ALKBH2, ALKBH3, ALKBH5, AMIGO1, AMMECR1L, AMZ2, ANAPC13, ANAPC7, ANKRD27, ANKRD42, ANKRD49, ANKRD7, ANKS1A, ANKS4B, ANO10, ANO5, AOAH, AP3M1, AP4B1, AP5M1, APEX1, APOO, APTX, ARFGEF3, ARG2, ARHGAP15, ARHGAP20, ARHGAP6, ARHGEF7, ARK2N, ARL6IP1, ARMC2, ARMC8, ARPC3, ARPP19, ART5, ASH2L, ASTN2, ASXL1, ASXL3, ATF4, ATF7IP2, ATG12, ATG7, ATIC, ATP5F1A, ATP5F1E, ATP5MC1, ATP5MC2, ATP5MK, ATP5PB, ATP6V0E1, ATP6V1C1, ATP6V1D, ATP6V1E1, ATRAID, ATXN3, AVEN, B9D1, BAALC, BAIAP2L1, BANF1, BCAP31, BCAS2, BCAS3, BCS1L, BDH2, BDNF, BET1, BICDL1, BLMH, BLZF1, BRIX1, BRK1, BTF3L4, BUB1, BUB3, C11orf58, C14orf119, C18orf21, C19orf53, C1orf74, C2orf42, C2orf76, C3orf38, C3orf52, C5, C5orf58, CA10, CABYR, CACNA2D1, CACNA2D3, CACYBP, CALHM4, CALM2, CALN1, CAPN13, CAPN14, CARF, CASD1, CAST, CCBE1, CCDC127, CCDC167, CCDC51, CCDC81, CCDC90B, CCNB1IP1, CCNB2, CCND2, CCNH, CCNT1, CCSER1, CCT2, CCT3, CCT5, CD36, CD38, CD55, CD59, CD9, CDADC1, CDC16, CDC25C, CDC42EP3, CDC42SE2, CDC6, CDH13, CDH17, CDK1, CDK17, CDK5RAP1, CDK7, CDKN3, CEBPG, CENPN, CENPS, CEP15, CEP70, CERS5, CETN2, CFAP298, CFAP36, CFAP58, CFAP77, CFAP92, CFAP95, CFL2, CGGBP1, CGREF1, CGRRF1, CHCHD7, CHEK2, CHN1, CHRNA3, CIART, CISD2, CKS1B, CLASP1, CLCN4, CLDN10, CLDND1, CLEC4C, CLTA, CLTC, CNDP2, CNIH4, CNOT11, CNTN6, CNTNAP2, COA1, COA3, COA7, COASY, COCH, COL28A1, COMMD3, COMMD9, COPB2, COPS2, COPS3, COPS4, COPS7B, COQ3, CORO1C, CORO2A, COX14, COX17, CPA2, CPLX4, CPQ, CPSF3, CPSF4L, CREBRF, CRIPT, CRIPTO, CRNKL1, CRPPA, CRYBG1, CRYZL1, CSE1L, CSGALNACT1, CSMD1, CSRNP2, CSRP1, CSRP2, CSTF1, CSTF3, CTNNA2, CTNNBL1, CTPS1, CTSB, CTTNBP2, CUBN, CUL2, CUL4A, CYB5A, CYB5B, CYCS, CYP20A1, CYSTM1, DAD1, DAP3, DCAF12, DCAF13, DCC, DCDC2C, DCTN5, DCTPP1, DDB2, DDHD1, DDX1, DDX20, DDX46, DDX5, DDX50, DDX6, DEDD, DERL2, DESI2, DGKI, DHX15, DHX33, DISC1, DLC1, DLG3, DLGAP5, DLL3, DMXL2, DNAH12, DNAH6, DNAH9, DNAJA2, DNAJA4, DNAJB1, DNAJC11, DNAJC18, DNAJC5G, DNAJC8, DNM1L, DNM3, DNMBP, DNMT3A, DNTTIP1, DPH3, DPH5, DRC9, DRG1, DUSP11, DUSP22, DYM, DYNC1LI1, DYNLL1, DYNLRB1, DYNLT1, DYRK1A, DYRK3, EAF2, EAPP, EBP, ECI2, EEF1A1, EEF1AKMT1, EEF1B2, EFCAB10, EFHC1, EIF1AD, EIF1B, EIF2B2, EIF2B3, EIF2S1, EIF3D, EIF3H, EIF3L, EIF3M, EIF4E2, EIPR1, ELAPOR2, ELMO2, ELOVL6, ELP2, ELP3, EMC2, EMC3, EME1, EML4, ENO1, ENSA, ENTREP1, ENY2, EPB41L3, ERBB4, ERC2, ERCC3, ERH, ERMARD, ERVW-1, ESRP1, ESYT1, ETFRF1, ETV5, ETV6, EXO1, EXOSC1, EXOSC8, EYA2, EZR, F13A1, FAM114A2, FAM120AOS, FAM120B, FAM162A, FAM204A, FAM227A, FAM32A, FAM3B, FAM53C, FAR2, FARS2, FASTKD2, FBXL22, FBXO16, FBXO25, FBXO3, FBXO5, FBXO7, FBXW12, FDFT1, FERRY3, FGF12, FGGY, FHIT, FIRRM, FIS1, FLOT1, FNDC7, FNTA, FOXJ3, FUNDC2, FUT8, GAB2, GABRR3, GALNT14, GANC, GAREM2, GART, GATB, GCC1, GCNT3, GDF9, GDI2, GEMIN2, GEMIN6, GET1, GFM1, GGA2, GGACT, GGH, GGPS1, GHITM, GID4, GINS2, GLA, GLDN, GLE1, GLRX, GLYATL3, GMEB1, GML, GMNN, GMPR2, GNAI3, GNAS, GNAT2, GNPAT, GNPDA1, GNPNAT1, GNS, GOLM1, GOSR1, GOSR2, GOT1, GOT2, GPATCH2L, GPHRA, GPLD1, GPN1, GPR143, GPSM2, GREB1, GRHPR, GRIA1, GRIK4, GRM7, GRPEL1, GRSF1, GSE1, GSKIP, GTF2E2, GTF2H2C, GTF2H5, GTF3C2, GTF3C3, GTF3C4, GTF3C5, GTF3C6, GTPBP10, GTSF1, GTSF1L, GYG1, HABP2, HADHA, HADHB, HAGH, HAL, HAPSTR1, HAT1, HAUS1, HAUS8, HAX1, HDAC2, HDC, HERC6, HHLA2, HIBCH, HIGD1A, HIKESHI, HJURP, HLCS, HMGCL, HMOX2, HNRNPC, HNRNPD, HPSE2, HSBP1, HSD17B4, HSDL1, HSPA4, HSPA5, HSPA8, HSPA9, HSPD1, HSPE1, HTATIP2, HYLS1, IAH1, IDH3A, IFT22, IFT38, IFT46, IFT52, IGBP1, IGF1R, IGF2BP2, IGFBPL1, ILF2, IMMP2L, IMMT, INIP, INPP1, INSIG2, INTS12, INTS6, IP6K2, IPO11, IPO8, IRAG1, IRF2BPL, IRF6, IRGM, ITGA10, ITIH2, ITM2C, ITPRID1, JAK1, JAZF1, JKAMP, KANK1, KARS1, KBTBD11, KBTBD3, KCNIP4, KCTD10, KDELR2, KHK, KIAA1328, KIAA2012, KIF11, KIF23, KIF3C, KLHL18, KLHL32, KLHL7, KPNA2, KYAT3, KYNU, LAMTOR4, LAMTOR5, LANCL1, LAPTM4B, LARS2, LCMT1, LDHA, LDHAL6A, LDHC, LEPROTL1, LETM2, LETMD1, LGALS8, LHX8, LINC02210-CRHR1, LINS1, LIPG, LIPM, LIPT1, LMO3, LOXHD1, LPIN2, LRR1, LRRIQ3, LSM3, LSM5, LSM6, LYRM1, LYRM7, MACROH2A2, MAEL, MAP3K7CL, MAP7, MAPK1, MAPRE2, MARK3, MARS1, MAT1A, MAT2A, MB21D2, MBIP, MCM3, MCM6, MCTS1, MDH1, MEA1, MEAK7, MED23, MED28, MED7, MED8, MEGF10, MEGF11, MEPCE, METAP1, METTL1, METTL13, METTL18, METTL6, MFAP1, MFHAS1, MFSD11, MGAT5, MICU2, MINDY3, MKRN1, MLF1, MMADHC, MMS19, MORN2, MPP2, MPZL1, MRFAP1, MRFAP1L1, MRO, MRPL13, MRPL15, MRPL20, MRPL22, MRPL27, MRPL30, MRPL36, MRPL42, MRPL45, MRPL47, MRPL48, MRPL49, MRPL50, MRPL51, MRPS14, MRPS18C, MRPS22, MRPS23, MRPS33, MRRF, MRTO4, MSANTD3, MSL2, MSMO1, MTCH2, MTFR1, MTFR1L, MTFR2, MTHFD1, MTIF3, MTMR2, MTMR6, MTMR8, MTOR, MTRES1, MYCBP, MYH11, MYO16, MYO3B, MYOF, N4BP2L2, NAA20, NAA50, NAALAD2, NACA, NANOS1, NARF, NAXD, NBR1, NCALD, NCAPH, NCBP1, NCK2, NCOA4, NDC80, NDRG4, NDUFA1, NDUFA12, NDUFA8, NDUFAF4, NDUFB5, NDUFS1, NDUFS5, NDUFV1, NEBL, NEDD4L, NETO2, NFASC, NFKB1, NFX1, NHERF1, NIF3L1, NIFK, NIN, NIPAL3, NIT2, NKIRAS1, NLGN1, NLN, NLRP2, NLRP5, NLRP8, NOAZFP, NOBOX, NOPCHAP1, NOSTRIN, NOTCH2, NOX5, NR1H3, NR2C2AP, NRAP, NRG4, NRIP3, NSA2, NSDHL, NSF, NSG1, NSMCE1, NSUN3, NTAN1, NTN1, NTN4, NTPCR, NUDT15, NUDT16L1, NUDT5, NUFIP2, NUP88, NXF1, NXPH1, NXT1, OGA, OLFML1, OPALIN, OR2M2, OR2M3, ORC2, ORC3, ORC4, ORC5, OSBP, OSBPL10, OSCP1, OSER1, OSGEPL1, OSTC, OTUB1, OTX2, OXNAD1, OXSM, P2RX5, PABIR1, PADI6, PAFAH1B1, PAK1, PANX1, PAQR5, PARK7, PARN, PARP2, PARPBP, PARVA, PATL2, PAWR, PBX1, PCCB, PCLO, PCMT1, PDCD10, PDCD5, PDCL3, PDE6C, PDGFA, PDGFRL, PDHA1, PDPN, PDRG1, PEBP4, PECAM1, PECR, PEX12, PEX2, PFDN1, PFKFB4, PFKP, PGM3, PGPEP1, PHACTR3, PHC3, PHF8, PHLDB2, PHYH, PIGP, PIGU, PIN4, PIP4K2A, PITPNA, PITPNC1, PITRM1, PIWIL3, PKD1L3, PKNOX2, PLA2G12B, PLA2G4C, PLAA, PLAGL2, PLEK2, PLEKHA8, PLPP4, PLPPR1, PLXDC1, PLXNC1, PMPCB, PNLDC1, POC5, POLE4, POLR2G, POLR2H, POLR2M, POMP, PPCDC, PPEF1, PPIE, PPIF, PPIL1, PPM1G, PPP1R11, PPP1R21, PPP1R3C, PPP1R7, PPP2R1B, PPP2R2A, PPP2R3C, PPP3CB, PPRC1, PQBP1, PRDX1, PRIM2, PRKCQ, PRKRIP1, PRPF18, PRPF38A, PRPS1, PRPSAP1, PRR13, PRR5L, PSEN1, PSMA3, PSMA6, PSMB1, PSMB5, PSMB7, PSMC2, PSMC5, PSMC6, PSMD13, PSMD14, PSMD4, PSMG3, PSTPIP1, PTCD3, PTGR1, PTPN12, PTPRA, PTRH2, PTS, PXK, PYM1, QRICH1, RAB1A, RAB27A, RAB5B, RABEP1, RABL3, RAD23B, RAD51, RAD51B, RAD54B, RAE1, RALB, RALGDS, RALYL, RAP1GDS1, RARS1, RARS2, RASGRF1, RASGRF2, RASGRP3, RAVER2, RBBP4, RBKS, RBM23, RBM33, RBMS2, RBMS3, RBMX, RBX1, RCCD1, REC114, RECQL5, REPS2, RERGL, RFC5, RHOQ, RIIAD1, RIMBP2, RIMKLA, RLIM, RLN1, RMDN3, RMP64, RNF121, RNF139, RNF145, RNF17, RNF181, RNF185, RNF187, RNF7, RPA2, RPAIN, RPAP3, RPF1, RPF2, RPL12, RPL19, RPL22, RPL23, RPL32, RPL34, RPL36AL, RPN1, RPP30, RPS20, RPS26, RPS6KC1, RPUSD4, RRAGC, RRM2, RTCA, RTCB, RYR3, S100PBP, SAMD12, SAMD3, SAMD4A, SAP130, SAP18, SAP30BP, SAR1A, SAR1B, SARAF, SARS1, SAXO1, SCCPDH, SCGB3A2, SCNM1, SCP2, SCUBE2, SDC2, SDHAF2, SDR42E1, SEC22A, SEC23B, SELENOF, SELENOK, SELENOS, SELENOT, SEM1, SEMA3D, SENP2, SENP5, SENP8, SERHL2, SERPINB5, SF1, SF3A3, SF3B5, SFR1, SFT2D2, SFXN4, SH2D4A, SH3GL2, SH3GL3, SH3GLB1, SHOC2, SHTN1, SIRAL1, SKA1, SKIC8, SKP1, SLA2, SLC15A4, SLC24A2, SLC25A17, SLC25A26, SLC25A38, SLC25A44, SLC30A1, SLC35F4, SLC39A9, SLC3A1, SLC6A16, SLC6A5, SLC6A6, SLC7A11, SLC8A1, SLCO3A1, SLIRP, SLIT3, SMAD2, SMARCA2, SMIM30, SMS, SMU1, SMYD3, SNAPC5, SND1, SNRNP35, SNRPC, SNU13, SNX16, SNX27, SNX29, SNX6, SOD1, SORCS3, SOX5, SPADH, SPATA16, SPATA4, SPATA6L, SPATA7, SPMIP9, SPPL3, SPR, SRP14, SRP68, SRPRA, SSBP1, SSU72, ST8SIA1, STAB2, STAG3, STEEP1, STK32A, STMN1, STPG4, STX8, STXBP3, STYXL1, SUPT7L, SUV39H2, SV2B, SVEP1, SYF2, SYSRN, SYT9, TAF9, TAFA2, TAFA4, TATDN1, TATDN2, TBC1D10B, TBC1D12, TBCC, TBPL2, TCHP, TCP1, TCTN1, TEFM, TENT5B, TERB1, TESMIN, TEX30, TFDP2, TFIP11, THAP1, THAP9, THBS4, THOC1, THRB, THYN1, TIMCC, TIMD4, TIMELESS, TIMM17A, TIMM8A, TIMM9, TIMP2, TINF2, TIPIN, TLCD1, TLL1, TMCO1, TMED10, TMEM106C, TMEM107, TMEM126B, TMEM138, TMEM232, TMEM242, TMEM252, TMEM39A, TMEM59, TMEM60, TMX2, TNFAIP8, TOMM7, TOR1AIP2, TOR3A, TPD52, TPI1, TPK1, TPM1, TPMT, TPRG1, TPRKB, TRAF5, TRAIP, TRAPPC13, TRAPPC2, TRAPPC2B, TRAPPC4, TRIAP1, TRIM13, TRIM32, TRIM45, TRIM5, TRIM61, TRIO, TRIP12, TRIP4, TRNAU1AP, TSLIG1, TSPYL1, TSPYL5, TTC1, TTC9C, TTI2, TTLL4, TUBA1B, TUBA4B, TVP23B, TXN, TXNDC9, TXNL4B, TYSND1, TYW5, UBA5, UBB, UBE2B, UBE2D2, UBE2E3, UBE2L3, UBE2N, UBE2Q1, UBE2V2, UBE4A, UBTD2, UCHL1, UCMA, UFC1, UFSP2, UIMC1, ULK4, UMPS, UNC13B, UNC13C, UNC5C, UNC93A, UQCC1, UQCC2, UQCR10, UQCRB, UQCRC2, URI1, UROD, USH2A, USP2, USP3, USP30, USP45, USP50, UTP11, UTP15, UTP18, UTP4, UTP6, VAMP8, VAPA, VBP1, VDAC3, VEPH1, VLDLR, VMP1, VPS25, VPS29, VPS35L, VPS45, VRK3, VTCN1, WDCP, WDR12, WDR41, WDR53, WDR5B, WRAP53, WWOX, XBP1, XPO5, XYLT1, YBX2, YWHAZ, ZAR1, ZBTB5, ZC2HC1C, ZC3H14, ZC3HC1, ZCCHC10, ZFAND2A, ZKSCAN2, ZKSCAN5, ZMYND12, ZNF10, ZNF100, ZNF135, ZNF155, ZNF16, ZNF18, ZNF19, ZNF200, ZNF202, ZNF217, ZNF222, ZNF226, ZNF232, ZNF235, ZNF239, ZNF274, ZNF277, ZNF304, ZNF329, ZNF350, ZNF415, ZNF416, ZNF419, ZNF433, ZNF443, ZNF473, ZNF483, ZNF493, ZNF512, ZNF532, ZNF544, ZNF547, ZNF555, ZNF557, ZNF560, ZNF561, ZNF565, ZNF571, ZNF584, ZNF586, ZNF589, ZNF595, ZNF597, ZNF607, ZNF623, ZNF641, ZNF649, ZNF662, ZNF689, ZNF717, ZNF746, ZNF749, ZNF761, ZNF765, ZNF77, ZNF770, ZNF799, ZNF814, ZNF83, ZNF830, ZNF875, ZNF883, ZNF93, ZP2, ZSCAN16, ZSCAN26
Column: 10815_2024_3143_MOESM4_ESM.xlsx-OSC-IVM_vs_Media-IVM_GVenrichme-elements

Genes (49): ANXA7, AURKA, BTG4, CALM2, CCNB1, CSDE1, DLGAP5, DNMT1, DPPA3, DPPA5, FAM13A, FTL, GDF9, HENMT1, HSP90AB1, HSPA8, KPNA7, LIMA1, MT-ATP6, MT-CO1, MT-CO2, MT-CO3, MT-CYB, MT-ND1, MT-ND2, MT-ND4, MT-ND4L, MT-ND5, MYOCOS, NLRP13, NLRP4, NPM1, NR4A2, OOSP2, OTX2, PAIP1, PROSER1, PTTG1, RGS2, SF3A3, SH2D4A, SKP1, TAX1BP1, TMBIM6, TMSB4X, UBB, WEE2, YPEL5, ZP3
Column: 10815_2024_3143_MOESM5_ESM.xlsx-IVF_MII_Top50-Unnamed_0

Genes (47): AURKA, BTG4, CALM2, CSDE1, DAAM1, DLGAP5, DNMT1, DPPA3, DPPA5, ESCO2, FTL, GDF9, H3-3B, HSP90AA1, HSP90AB1, HSPA8, LIMA1, MT-ATP6, MT-CO1, MT-CO2, MT-CO3, MT-CYB, MT-ND1, MT-ND2, MT-ND4, MT-ND4L, MT-ND5, MYOCOS, NLRP4, NPM1, NR4A2, OOSP2, OTX2, PAIP1, PDCL3, PIAS1, PROSER1, PTTG1, RGS2, SF3A3, SH2D4A, SKP1, TAX1BP1, TMBIM6, TMSB4X, WEE2, YPEL5
Column: 10815_2024_3143_MOESM5_ESM.xlsx-OSC-IVM_MII_Top50-Unnamed_0

Genes (47): AURKA, BTG4, CALM2, CKAP5, CSDE1, DCDC2, DDX10, DLGAP5, DNMT1, DPPA3, ESCO2, GDF9, HENMT1, HSP90AA1, HSP90AB1, LIMA1, MT-ATP6, MT-CO1, MT-CO2, MT-CO3, MT-CYB, MT-ND1, MT-ND2, MT-ND4, MT-ND4L, MT-ND5, MYOCOS, NLRP11, NLRP4, NOC3L, NPM1, NR4A2, OOSP2, OTX2, PAIP1, PDCL3, PROSER1, PTTG1, RGS2, SH2D4A, SIN3A, SKP1, TAX1BP1, TMBIM6, TMSB4X, WEE2, YPEL5
Column: 10815_2024_3143_MOESM5_ESM.xlsx-Media-IVM_MII_Top50-Unnamed_0

Paper: PMC11339229
